Paper: PMC10273069
Gene lists read by software from the paper's tables and supplementary files (Rummagene). Names were converted to human gene symbols, whatever the organism studied; row order is not kept.

Column: JCMM-27-1637-s001.xlsx-Sheet1-Gene_symbol
Caption: stable expression of KRAS WT or KRAS G12C was examined by Western blot (Figure **S1**)  TableS1  Click here for additional data file
Genes (257): ABL2, ACSS1, ADM, ADRB2, AEN, ALOXE3, AMH, ANKRD1, ANKRD33B, APLN, APOL1, ARC, AXL, B2M, BATF2, BMPER, BOLA2B, BST2, C11orf68, CA9, CARMIL2, CCBE1, CCL5, CCN1, CCND2, CD22, CD274, CDC25A, CDK5R1, CFAP57, CHML, CHTF18, CILP2, CITED2, CLTRN, CMPK2, CNKSR1, COL13A1, COL5A3, CORO1C, CSF2, CXCL10, CXCR4, CYP1A1, DAGLB, DDX60, DDX60L, DHRS2, DTX3L, DUSP2, DUSP7, EBNA1BP2, EDN2, EID3, EIF2AK2, ELL, ETS1, FAM111B, FAM216A, FCMR, FJX1, FOSL1, FRMD6, FST, GADD45A, GATA6, GBP1, GBP4, GBP5, GEM, GFRA1, GJA3, GPRC5A, GREM1, H1-2, HAS3, HDAC9, HELZ2, HERC5, HERC6, HES7, HK2, HLA-B, HLA-F, HMGA1, HMGA2, HRK, ICOSLG, IER5, IFI16, IFI27, IFI35, IFI44, IFI44L, IFI6, IFIH1, IFIT1, IFIT2, IFIT3, IFIT5, IFITM1, IFITM2, IFITM3, IFNL1, IFNL2, IFNL3, IGFBP1, IGFBP3, IL11, IL1A, IL32, IL6, IL6R, INA, INHBA, INSYN2B, IRF1, IRF7, IRS2, ISG15, ISG20, JMJD6, KCNQ3, KLF10, KLHDC7A, KLHL21, KRT34, LAMP3, LAP3, LMX1B, LPL, LSM3, LY6K, MAFF, MAMLD1, MAP2K3, MB21D2, MCM10, MCM2, MITF, MROH6, MSX1, MX1, MX2, MYBL1, MYC, MYPN, N4BP3, NALF2, NDRG1, NELFA, NGFR, NLRC5, NOCT, NR1D1, OAS1, OAS2, OAS3, OASL, OGFR, PAG1, PALM2AKAP2, PARP10, PARP12, PARP14, PARP9, PBK, PERM1, PFKFB4, PHLDA2, PIM3, PLD6, PLIN2, PLSCR1, PMAIP1, PML, PMP22, PNPT1, POLR3G, PPARGC1B, PPM1K, PPP1R15A, PSG4, PSMB8, PTX3, RASSF1, REC8, RGS16, RGS2, RIGI, RNF114, RRAD, RSAD2, RUNDC1, RUNX2, S100A2, SAMD9, SAMD9L, SAMHD1, SERTAD2, SERTAD4, SLAMF7, SLC15A3, SLC24A4, SLC25A25, SLCO4A1, SMN1, SMTNL1, SOCS3, SOX8, SP100, SP110, SP140L, SPIN4, SPRY2, STARD13, STAT1, STAT2, STX11, SYNE1, TAP1, TAP2, TERT, TFRC, TGFA, THEMIS2, TIGD1, TLE4, TM4SF1, TNFAIP3, TOX, TRABD2A, TRANK1, TRIM14, TRIM21, TRIM22, TRIM25, TRIM5, TRIM69, TXNIP, UAP1L1, UBA7, UBE2L6, UGCG, UHRF1, UQCC4, USP18, UTP23, VGF, WNT10B, XAF1, XRCC2, ZC3HAV1, ZNF367, ZNF551, ZNF622, ZNFX1

Column: JCMM-27-1637-s001.xlsx-Sheet1-Gene_symbol_1
Caption: stable expression of KRAS WT or KRAS G12C was examined by Western blot (Figure **S1**)  TableS1  Click here for additional data file
Genes (271): A1CF, ABCC3, ABCG1, ABTB3, ACBD4, ADAM19, ADGRG1, ADSS1, AGMO, AHCYL1, AKNA, AKR1C1, AKR1C2, ALDH1A1, ALDH2, ALDH3A1, ALDH4A1, ALX4, ANPEP, ANXA13, APEH, ASL, ATOH8, ATP2A3, BAAT, BAMBI, BCAM, BCAS1, BDKRB2, BEAN1, BIRC7, BMP1, C1QTNF6, C5, CACNA1G, CASTOR2, CAT, CCDC33, CCDC80, CDH1, CDH17, CDH23, CEACAM6, CES1, CIDEC, CLDN2, CNTN1, COL1A1, COL22A1, COL4A1, COL5A2, CORO6, CPLX2, CPNE4, CPS1, CRLF1, CRTC1, CRYAB, CST1, CTPS1, CTSF, CYP24A1, CYP4F12, CYP4F3, CYS1, DACT2, DAPK2, DCBLD1, DCDC1, DHRS3, DNMT3B, DTNB, EPCAM, EPHX1, EPHX2, EPN3, EPS8L3, F2, F5, FAM167A, FBLIM1, FBN2, FBXO2, FGL1, FHOD3, FILIP1, FLRT3, FN1, FOXS1, FUCA1, FURIN, GALNT9, GASK1B, GDPD5, GLP2R, GPC6, GPX2, GPX3, GRAMD1B, HEATR5A, HGD, HHIPL2, HMG20B, HNF4A, HPGD, HR, IER5L, IGFL4, IL1R1, IQGAP2, ITGA11, ITGB4, ITIH2, KANK4, KCNJ16, KIAA0319, KIF12, KNDC1, KRCC1, KRT8, LDLRAD4, LFNG, LGSN, LTBP2, LXN, MAGED1, MAP2K6, MATN2, MB, MILR1, MMP2, MMP28, MMP7, MORC4, MRC2, MST1R, MT-CO3, MTMR11, MTUS1, MUC3A, MXRA8, MYO10, MYOCD, MYRF, NBEAL2, NCKAP5, NEBL, NIBAN1, NIT1, NKAIN4, NOTCH3, NPNT, NPTX1, NPTXR, NPY4R, NPY4R2, NRP2, NTRK3, NTS, NUDT18, OLFM2, OLFML2A, P4HA3, PACS1, PADI3, PALM, PAQR6, PBXIP1, PC, PCDH9, PDK4, PDLIM5, PDXK, PECR, PGM2L1, PIEZO2, PIF1, PIK3IP1, PLA2G4A, PLA2R1, PLD5, PLEKHH2, PLXDC2, PMEPA1, PON2, PTGS2, PTPRJ, QARS1, QPRT, RAB26, RAET1G, RAP1GAP, RARB, RARRES1, RBFOX3, RDX, RND1, RNF128, ROBO1, S100P, SACK1A, SAMD11, SCNN1A, SCRN2, SFRP4, SGCA, SGK2, SH3PXD2A, SIDT1, SKIL, SLC12A2, SLC16A13, SLC16A4, SLC16A5, SLC22A3, SLC23A1, SLC29A4, SLC33A2, SLC37A4, SLC38A6, SLC45A4, SLC51B, SLC7A7, SLCO2B1, SLFNL1, SLIT3, SLN, SMIM14, SNAP25, SNORC, SOX4, SPDEF, SPOCK1, SPX, ST6GAL2, STAT4, STEAP1, STEAP2, STRA6, STXBP5, SULT1A1, SULT2B1, SUSD2, SYNPO2, TBX3, TCF7, TENM3, TGFBI, THBS3, THSD7A, TIMP3, TLCD2, TM4SF20, TMC7, TMEM150A, TMEM37, TNFSF15, TNS1, TP63, TPD52L1, TRIM2, TRIM31, TSKU, ULK1, UNC5D, UPK3B, USH1C, VCAN, VSIG10L, VTN, ZDHHC1
